Gene lists read by software from the paper's tables and supplementary files (Rummagene). Names were converted to human gene symbols, whatever the organism studied; row order is not kept.

Genes (5): CYP3A5, CYP2C19, UGT1A1, CYP2D6, CYP2B6
Column: pharmacy-11-00186.nxml--Gene
Caption: have five priority gene results that had CPIC guidelines at the time of testing (**Table 1**)  Sam’s priority PGx results from the PGx research protocolCYP2B6CYP2C19CYP2D6CYP3A5UGT1A1

Paper: PMC10747429
